Paper: PMC2922195
Source: Rummagene, which extracts columns of genes from supplementary tables. Genes are given as human symbols even where the study used another organism, and not in the table's order.

Column: 1471-2407-10-399.nxml--Gene
Caption: TSGs that belonging to the molecular pathways involved in cell immortalization and transformation included P**1**  Genes investigated for methylation in HCC after LTSFRP1P16SYKDAPKDKK1MGMTGSTP1TMS1SOCS1CDH1XAF1TIMP3
Genes (12): MGMT CDKN2A SYK PYCARD SOCS1 CDH1 DAPK1 XAF1 SFRP1 DKK1 TIMP3 GSTP1
